Paper: PMC4392997
Source: Rummagene, which extracts columns of genes from supplementary tables. Genes are given as human symbols even where the study used another organism, and not in the table's order.

Column: ISRN.BIOCHEMISTRY2012-262941.nxml--Subunit
Caption: is often even less straightforward than it is for voltage-gated channels. Several mendelian epilepsies (**Table 1**)  Ionotropic ACh and GABA receptors. Nomenclature and related monogenic epilepsiesCHRNA1CHRNA2ADNFLEGABRA1CAEFS, CAE, DS, GEFS+FS, GEFS+
Genes (19): CHRNB2, CHRNE, GABRQ, GABRB3, CHRNA4, CHRNA3, CHRNG, CHRNB4, GABRB2, GABRP, GABRD, GABRG2, CHRNB1, GABRG1, CHRNB3, GABRB1, CHRND, GABRE, GABRG3
